Paper: PMC2689434
Gene lists read by software from the paper's tables and supplementary files (Rummagene). Names were converted to human gene symbols, whatever the organism studied; row order is not kept.

Column: jbiol130-S11.txt--Probable_TF_genes_Ensembl_gene_ID
Caption: all genes in each species that are expressed within each tissue. Additional data file **11**  Additional data file 11List of genes classified as TFs on the basis of containing a known DNA binding domain  Click here for file
Genes (224): AHR, ALX1, AMOT, APTX, ARID2, ARID3A, ASH1L, ATF3, ATF4, ATRN, BBX, BCL6, BHLHE40, BLTP3B, BMAL1, BNC1, BRAP, CCAR1, CDC5L, CEP135, CEP290, CIP2A, CIT, CLIP1, CLOCK, CREBRF, CTCF, CTTN, CUX2, DOT1L, DR1, E2F7, E4F1, EEA1, EEF1E1, EHF, ELK3, EMX2, EPAS1, ERI1, ESR1, EZH1, FGL2, FLI1, FOXO3, GATA2, GATAD2A, GBF1, GCM2, GLI1, GLYR1, GOPC, GPATCH8, GRHL1, GULP1, GXYLT2, GZF1, HBP1, HEY1, HIVEP1, HLF, HMG20A, HNF4A, HNRNPU, HOOK3, IARS1, ID2, IKZF1, IKZF2, IQCE, IQGAP1, IQSEC3, IRF8, KAT7, KBTBD3, KDM5A, KDM5B, LEF1, LHX2, LHX6, LHX8, MACROH2A1, MATR3, MEF2A, MFN1, MIER1, MLX, MNT, MRTFB, MTA1, MTF1, MTUS2, MXD4, MYB, MYC, MYH10, MYNN, MYO18A, MYOCD, MYOD1, NCOA1, NCOA2, NCOA3, NCOR1, NDEL1, NEUROD1, NEUROD6, NFAT5, NFATC1, NFATC3, NFE2L1, NFE2L2, NFIB, NFIL3, NFYA, NKX2-5, NKX3-2, NR2C1, NR2C2, NR2E1, NR3C1, NR5A2, NR6A1, OBI1, OPTN, OSR2, PAX2, PDS5B, PIAS1, PIAS2, PIAS4, PIBF1, PITX2, PKNOX2, PLXND1, POU1F1, POU2F1, POU4F3, PPARG, PPP1R13B, PRDM16, RBSN, RCOR3, REL, RFFL, RFX2, RNF114, RNF25, ROCK1, ROCK2, RREB1, SALL1, SATB1, SETX, SF3A3, SIK3, SIM1, SLAIN2, SLC39A8, SMAD2, SMAD6, SMC3, SMTNL2, SNAI2, SOX3, SP2, SPAG16, SPECC1, SPECC1L, SPI1, SSRP1, STAT1, SUZ12, TAX1BP1, TBC1D2B, TBX20, TBX5, TCAIM, TCF7, TEAD1, TEF, TFAP2B, TFCP2, TFDP1, TFEB, TFEC, TMC2, TMCC3, TP73, TPR, TRAF4, TRMT1L, UACA, USO1, VEZF1, VSX1, WDHD1, WDR19, XBP1, ZBED4, ZBTB17, ZBTB24, ZBTB26, ZBTB49, ZBTB5, ZBTB8A, ZC3H7A, ZEB1, ZEB2, ZHX1, ZHX3, ZIC1, ZNF276, ZNF341, ZNF346, ZNF384, ZNF385C, ZNF410, ZNF518B, ZNF592, ZNF622, ZNF644, ZNF704, ZNF821
